Paper: PMC12402260
Source: Rummagene, which extracts columns of genes from supplementary tables. Genes are given as human symbols even where the study used another organism, and not in the table's order.

Column: 41467_2025_63256_MOESM1_ESM.docx-1-Gene
Genes (7): GAPDH DDIT3 HSP90B1 EDEM1 ATF4 HERPUD1 PDIA4

Column: 41467_2025_63256_MOESM3_ESM.xlsx-FL_vs_exon1_deletion-Gene_names; 41467_2025_63256_MOESM7_ESM.xlsx-Figure_3D-Gene_names
Genes (1428): PPIB SRSF5 MSH6 NKAP ESYT1 RBM12B EIF3K TCOF1 MCM2 MRPL28 UTP3 EIF3I SNX18 TUBGCP3 DDX17 DDX46 MCCC2 ZGPAT KPNB1 SQOR ARG1 MTIF2 RPL10 YY1 SKIC3 ELL NDUFC2 VANGL1 AIMP2 SNRNP70 RBM39 RBM22 KTN1 STT3B VAPA EIF6 SSR4 NUP210 PSMD12 LACTB CTCF SUB1 H2BC12L VAPB EXOSC3 SRRT NDUFAF4 HSP90B1 RPL7A DARS1 STBD1 CCAR1 TUT7 PHF6 HSD17B11 ELOA CPSF6 POP4 PITRM1 RPL17 TRAM1 PNPT1 DKC1 DHX57 H2AC18 NME1-NME2 RPL36AL PPP1CB AP2M1 CNP CKAP2 ACSL3 ALDOA NDUFS8 RAB1B AARS1 EIF5B COPE GBA1 RBM34 PSMC5 MGST3 RPL27A AP2B1 STRBP MRPL9 SLC25A20 SQSTM1 HSPA8 SARNP COPB2 EEF1E1 YWHAG DNAJC1 ADAR TOP2B MRPS10 ATP5MK AHCYL2 RBMX2 KDELR1 SNW1 CDK1 DDX27 DNAJB11 RRBP1 MCM3 H2AC21 ATP6V1B2 SLC25A10 ITM2C SLC25A11 S100A9 SERBP1 TAOK1 MRPL53 MCAT NCCRP1 NONO CGAS NEMF EED SFSWAP RPL30 SPCS3 ZC3H7B FTSJ3 THRAP3 PHF5A SF3A2 UBA1 HSPA1A DARS2 SGPL1 PQBP1 PFKP IK IARS1 LRPPRC WDR1 TRMT1L KIF23 CSTF3 MRPL38 ERCC3 NSUN2 PSMD11 RPS29 NOL10 YBX1 DNAJC10 RPL23 HSP90AA1 NDUFA5 ACAD9 SF3B4 MCM7 POLR2E STOM PRPF6 MRPL47 CBX4 DDX1 ATP6AP1 EXOSC10 MRPS27 ACACA SNRPB PSMD6 PPP2R2A SIN3A RPS8 PRPF19 TCP1 GART NDUFS7 KRT6B UBTF MGAT2 ACAA2 UQCRC2 TOP2A MRPS22 NCKAP1L BCLAF1 PPP1R10 DHX36 SAMM50 PPIL4 GTPBP1 DNAJC11 SKIC8 DDX21 CCDC47 HNRNPA0 RRP15 NFKB2 IQGAP1 POP1 BCAS2 USP39 ETFB ABCF2 EIF3F PRDX4 BUD31 ETFA H3-7 NOM1 MED31 LTF NDUFB10 ARHGAP10 MATR3 SCAF8 DPM1 RPL4 SUPT5H PURA MRPL46 ACTL6A NOA1 EXOSC5 MTREX NSD2 SMC4 HNRNPUL2 GTF3C3 COPG1 LRRC59 RPL13 MSH3 PSMD2 DDX28 RIOX2 TAF15 RBM42 NOP56 PRP4K NDUFV2 RPL32 CAT MED6 LARP1 CALR GTF3C4 PC SSB SEC61B MEPCE CCNT1 H2BC21 UTP23 UQCRC1 PCBP2 CDK13 RBM27 PRDX3 SET PSMD3 FUBP3 TSLIG3B ANXA7 ALYREF DSG1 ESYT2 RBBP4 PPIL1 NOP2 HMGCL GNAI2 MRPS35 SF3B5 YWHAB RPL9 RAC1 SEC61A1 RCL1 SEPTIN9 FAM120C TBL2 RPS28 SLC25A1 PABPC1 EXOSC4 FASN CPSF2 TECR UBAP2L MACF1 TUBA1B PDHX MRPL23 SEPTIN7 ATP6V1E1 ATP5PD SMC5 CASP14 LAS1L EIF3G PRPF31 KPNA2 PRPF38A CCPG1 ANKHD1 SAP18 DHX9 CPSF3 ILF2 VRK1 YWHAZ PMVK PUM3 MRPS18A MOGS EIF3C MLLT1 ZC3H4 CYB5R3 GCN1 EDC4 TOR1AIP1 MRPS28 HMGB2 AP3B1 DNAJA1 MVP MSH2 RAE1 SRPK1 CABLES1 KHDRBS1 EEF1G SRP14 COPS3 HSPA14 SNRNP200 SPTBN1 MTHFD1L TRA2B MRPL37 RPL38 HADH AHCY CRNKL1 RCC2 MCCC1 IDH2 EBNA1BP2 CCT4 HNRNPC RPL23A SON MTPAP MAN1B1 LONP1 SRPRA AGTPBP1 POLR1E RPL5 RPL7 SNRPB2 SF3A3 HNRNPAB SPCS2 CSTA NSRP1 RSL1D1 SRSF2 MRPL49 U2AF1 NDUFAF3 RPS26 SNRPD3 NUSAP1 DHX29 IDH3A LTV1 SMARCA4 AIMP1 ACADVL DNAJA2 ATP6V0C ACTB SLC25A22 SRSF1 C1QBP C1orf35 SRSF6 MTHFD1 RFC5 DIDO1 ABCE1 PPA2 SUPT16H GATD3 RPLP0 PDHB SCAF4 TPI1 MRPL43 RBBP7 ANXA2 TEFM CD44 AATF RO60 RAN HSD17B12 DNAJC21 MRPL39 RPL36 TOMM70 MRPL33 RPSA WDR18 ARHGEF2 SEC62 DYNC1H1 PHGDH RPS23 RPS18 GPATCH4 PSMD13 CSE1L G3BP1 VPS35 UTP25 FNDC3A SF3B6 PLRG1 OGDH LSM4 TIMM50 SERPINB12 CANX P4HB RRS1 JSRP1 ARL6IP4 H1-10 UCHL1 GTPBP4 HNRNPL MLYCD AKAP17A LDHB SF3B3 GNB1 ODR4 AP3M1 DHX8 GAR1 RAP2C RPN1 PURB SDHA VCP RPS14 RRP1B CSNK2A2 ATP6V0A1 DDX50 NOP9 SHMT2 SRM GOLGA2 SUGP2 ELOB MAP4 CPSF4 CPT2 CDC5L TRMT10C DDX56 CAPZB TRIP4 ARPC4-TTLL3 SEPTIN6 ITCH ACBD5 CPSF7 HSPD1 RPL22 PRDX6 UQCR10 U2SURP KPRP CNOT1 DAP3 CCT6A FEN1 HNRNPD WDR11 MYL12A RPL12 GNAS SF3B2 MTHFD2 CAPRIN1 SLC25A5 DNAJC7 NOC4L ARF1 SERPINB3 FXR1 RPL35 AP3D1 TIMM44 RBM26 MRPS30 COASY CCT2 HNRNPU NAA15 IARS2 PIP4K2C SREK1 TGM1 RPL18 CCT3 RNPS1 RAB14 ABCF1 GNL3 HM13 FUS TFIP11 SMARCE1 HCFC1 CDKN2AIP IGF2BP1 CCT8 LARP4 SNX27 SMC1A POLR2H UTP14A NAP1L1 RPL37 PGAM5 CHCHD3 HYOU1 LRRC47 TSFM SRSF10 PHB1 RPUSD4 LMNA PYCR2 RBM28 TAF5 RNF213 DBT RPS13 MED27 SRP9 DLG3 ZCCHC3 PIP4K2A HSD17B10 POLRMT AP3S2 ARGLU1 RPL13A VEZF1 MRPL11 CNOT9 RRP12 MTDH ATP5F1C SNRPG DECR1 SEC23B SSRP1 YWHAE RPS20 RPS10 LYPLA1 MRTO4 DDX24 PRKAR2A IPO5 NSMCE4A SND1 HNRNPH3 XRCC6 CSNK2B MRPL17 RPS2 NIP7 FABP5 MECP2 USP7 RECQL WDR5 NCBP2 RPL31 RARS1 SLC25A6 TFB2M UPF1 ATRX PTRH1 MYO1D PYCR1 XRCC1 RUVBL1 RPS3 SNRNP27 RACK1 MCM6 EXOSC2 TSLIG3A MYL6 TMCO1 PFKM BCKDK DDX55 SART3 EFTUD2 EIF4E GCDH XRCC5 RPL18A GNL2 AP2S1 RALY DHX16 ATP2A2 LUC7L3 EEF1A1 SAFB2 COXFA4 ASPH MRPL4 EIF4A1 SDF2L1 DPYSL2 ACOT9 TOE1 KIF11 SMCHD1 SAFB CORO1A PPP1CA TRIM56 POLR1C RSRC1 CDK11B AP2A2 MRPS17 DSC1 CCT7 POLR1G FAM133B ZKSCAN8 RPS5 EIF4A3 MRPL15 ACIN1 ELAVL1 CCNL1 CBX5 ACP1 MTA2 GKAP1 PA2G4 USP10 DNM2 RBM25 MYH10 RPRD1B MFGE8 PPIA PRPF40A ASF1A HMGB3 PKP2 BCKDHA HLA-A ACO2 MRPS15 CBX3 PPIF DEK PARK7 SUPT6H LENG8 GSTK1 STT3A ZC3H15 ACLY DYNLL1 HIRIP3 GNA13 FLAD1 SLC1A5 CDK12 CLPX RPS9 SYMPK RAB6B GTPBP6 GAPDH PSMC4 NDUFS2 MCM5 MRPL58 BANF1 ITGB7 EZH2 MRPL50 UTP15 HNRNPH1 NDUFS5 NUP155 ELOC TRIM25 LMNB1 EXD2 MAP3K12 DNMT1 VIM MED17 SLC25A12 PPP2CA CSDE1 MRPS18B RPL15 SRP68 NDUFA7 RBM15 FRG1 RBMX ESF1 H3C15 SAP30BP SRP54 PTCD3 PRKDC MRPS5 ARMCX3 DDX6 NPM1 SYNCRIP FXR2 SRRM2 DLST NDUFS1 MRPS26 MRPS7 MOV10 ATP13A1 MRPL1 TMLHE HNRNPK PPHLN1 AGO2 UFL1 SPATS2L FNBP4 RPL34 NACA RFC2 PKM ZNF593 YTHDF2 RFC3 HSP90AB1 MYEF2 HAL KEAP1 ATIC H1-0 DEFA3 RPS4X PRDX1 POLDIP2 ZNF598 HLA-C ILF3 NNT CHTOP LAMTOR1 BLMH REXO4 MFAP1 RPL14 INTS3 NDUFA10 NOP16 FIBP EIF3L HSD17B4 NIFK APRT LUC7L SNRPF AKAP8L RPL29 POLDIP3 NUFIP2 GRWD1 TMEM43 MRPS25 COPA SLC25A4 LUC7L2 RPS15 STOML2 NTPCR HMGB1 MTCH2 NUCLEOLIN MRPL18 PRKRA IQGAP2 TARS1 RPS19 CWC22 PRMT1 DNAJC13 EIF2S1 MRPS11 SMARCC2 SUCLG2 RPL26 FMR1 WWP2 SMU1 SART1 MED14 ALOX12B DDX41 RTF1 HNRNPDL MRPS14 NVL PDCD6 RPL3 SEC24C HACD3 TUBB EIF2S3 RPS27A EIF2AK2 RPL26L1 PSPC1 LDHA SRPRB DRG1 PGK1 HNRNPA2B1 ENO1 NDUFA13 PARP1 LMNB2 TFB1M SAP130 USP14 CPSF1 ACAT1 ABCD3 ALDH18A1 THOC2 SEC16A GPATCH8 DDX47 ARF4 ARL1 PPIL3 PRPF38B HNRNPR CDK5 ZNF622 NSUN5 CCDC86 GGCT ALKBH5 NCOA5 B2M WDR33 LARP4B PELO PHB2 RPS11 MRPS21 MRPL34 LGALS1 NCBP1 THOC7 KIF2A SRSF4 EHD4 ABHD12 RPS16 CTSD RRP1 MAGT1 NDUFV1 PES1 MRPL30 ATP5PO SNRPA C11orf98 RP9 CISD2 CACYBP CDKN2A SHCBP1 PCCB OXCT1 PUF60 RCC1 DDB1 ATP5MF-PTCD1 IDH3B CYC1 HDAC1 CYFIP2 SNRPE ATP5PB ECH1 ARID2 DDX42 XPO5 MRPS2 MRPS31 S100A8 CGGBP1 LSM12 CS TEX10 MED1 YTHDF1 HNRNPA3 DHX37 DLD DDX3X DHX38 NUDT21 THOC6 TSR1 ZC3HAV1 GSDMA ME2 PSMD14 EIF4G2 FLOT2 DDX18 PAK1IP1 GGH CCAR2 ATXN2L PDIA6 EIF4B PSME3 PRPF4 RTRAF PSMC2 RAP1B HDLBP CORO7-PAM16 DHX30 PHRF1 PABPC4 KGD4 EWSR1 EIF2B4 COIL NDUFA11 CAD CXXC1 SMARCD1 RFC1 RABL6 AHNAK RPS27 LIG3 ARPC2 MYO1C PAXBP1 HNRNPH2 S100A4 AP2A1 SRP72 VPS39 PWP1 CPNE3 MRPS34 NOP10 RAB21 PCCA EIF3A EIF1AX CKAP5 DDX5 RAB5C KNOP1 H2AZ2 TM9SF3 RBM10 EEF2 MSN GTF3C2 PRDX2 CFL1 ASCC2 RPS25 ATP6V1A DIMT1 AGK VARS1 TUBA4A ERP44 MRPL44 ABI1 PSMC1 SRSF11 STAU2 RPS21 MORC2 CCDC137 ZRANB2 PMPCB RPL37A EPB41 ATP5F1B CWC25 SLIRP PAF1 MCM4 TRAP1 PREB IFRD1 SLC25A3 LBR USP5 VDAC1 MT-CO2 EPRS1 FBLL1 SLC3A2 NOP53 AFG3L2 HBS1L PDIA5 RING1 YWHAQ RPN2 TMEM94 EDF1 ANXA6 FNDC3B C1orf21 TRIM28 MED18 DDX23 RFLNB API5 NHP2 FAU TGM3 TMA16 NES BRIX1 PRC1 PRRC2C ASCC3 RPL36A SF1 FARSA ECHS1 HDGFL2 PRDX5 RAVER1 SDAD1 XRN2 HSD17B8 KIFC1 RTCB FDPS MAGOH LAP3 G3BP2 MBD2 SMARCD2 RPL10A TUBB4B FAM91A1 GNB2 ZC3H18 ZCCHC8 ATP1A1 BUB3 EIF5A HNRNPM NOS1AP KRR1 SF3A1 PLEC CHD4 DDOST MRPS23 PDS5A IFI16 VDAC2 SMC3 GTF2I POLR2L ATAD3A HTATSF1 MRPS12 ERH PICALM GTF3C5 TUFM SRPK2 RPL24 MGST1 AIFM1 TUBA1A RPL7L1 CHERP CBR4 CLIC2 EEF1D PRPF3 SLC4A1AP RPS7 ATP6V0D1 SPTAN1 GNAI3 ANXA5 U2AF2 ALDH1L2 GLG1 RPS6 DIP2B MYBBP1A LANCL1 PMPCA NOL7 ASH2L SDHB SMC6 CAPN1 IMP3 ZC3H14 TAF6 MRPL41 NDUFS3 CMPK1 MACROH2A1 LGALS7 PPAN YME1L1 BST2 MYH9 WDR82 DCD AZGP1 IGF2BP3 MDH2 DSP ENY2 RPL6 DLAT DHX35 FARSB CDK9 JCHAIN RBPJ FAR1 RAD50 RPS12 FMNL1 RPL27 CPT1A SF3B1 EIF3J EIF3B TOP1 HNRNPF CMAS ZFR GTF3C1 TAGLN2 LYN CCT5 FBL SNRPD1 DDX39B EIF3H RBM14 STAU1 RACGAP1 CLIC1 ARCN1 CCNB1 THYN1 LYAR HNRNPLL NOLC1 KIF4A RUVBL2 SDF2 FAM120A NHERF2 PTGES3 GTF2H4 EIF2S2 TPR ARHGAP30 MRPS6 PSMB3 CYBC1 SPATS2 RBM17 RPL11 NGDN PDHA1 VDAC3 RBBP6 NUP153 MRPL27 NIPSNAP1 S100A7 ATP5MG MRPS16 LARP7 RPS15A CYB5R1 H1-5 EIF4A2 CLTC RPLP2 PPIH RPL8 SFPQ HSPA5 HSPA9 RPA1 TRIR CSTF1 GNL3L ZNF207 CACTIN HSPB1 GPATCH1 PSMA7 EIF3E SBSN RFC4 RPL19 DHX15 TARDBP PCBP1 ERAL1 MRPS33 TRMT112 PRRC2A NAT10 TFAM TAF2 PAICS POLR2B DDX39A EMD PPIG BOP1 CMSS1 NMT1 RPS17 COPB1 LMAN1 GATAD2B S100A11 OSBPL8 HADHB IMMT TXLNA HNRNPUL1 RPL35A WBP11 IMPDH2 C2CD5 PRPF8 RPL28 FIP1L1 STEEP1 LSG1 NDUFB6 BCKDHB IMP4 SNRNP40 WDR83 ATP5F1D FKBP11 SMC2 SUN2 KHSRP PNN MPHOSPH10 ALDH9A1 KARS1 SNRPA1 CFAP20 H4C1 CPNE1 APEX1 EPB41L2 TMPO RBM8A SRSF9 EXOC4 HP1BP3 HSPA4 SRRM1 SEC63 YARS1 LLPH FKBP3 MRPL48 FLOT1 SURF4 LSM14A RMDN3 GLS RPL21 MRPL3 MRPL24 TXN EIF3M POLR1A UQCRQ MRPL13 CHPF2 PTBP1 NKRF SSBP1 RSRC2 EIF4G1 BUD23 IRF4 ATP5F1A HMGA1 TMEM11 PDIA3 STRAP RPLP1 PEX11B PIP APOBEC3C TCF25 BRD2 NOP58 PELP1 MRPL22 EEFSEC SNRPD2 TXNDC5 PSMC3 CDC73 MRPS9 A2ML1 H1-3 TOX4 ERGIC1 CD59 CCNK SMARCA5 PPP2R1A LARS1 IKZF3 DNAJA3 FLNA PBXIP1 GANAB IDH3G HNRNPA1 SUCLG1 CPEB4 SNRPC ZC3H11A EIF3D RPS24 TAF4 TUBG1 TARS2 SSR1 JUP PDS5B MRPL19 CD48 WTAP H1-2 RPS3A SRSF7 NDUFA8 CAMK2D SRSF3 DCXR THOC1 MRPL21 CKAP4 ACTA1 HADHA SMARCC1 IPO7 SNU13 PDF MED4 MED10 CDC42 LANCL2 SLU7 CTPS1 HSPE1 MRPL14 NIPSNAP2 NMNAT1 WDR26 MYO5A CSNK2A1 RSBN1L DSG2

Column: 41467_2025_63256_MOESM3_ESM.xlsx-FL_vs_exon7_deletion-Gene_names; 41467_2025_63256_MOESM7_ESM.xlsx-Figure_3E-Unnamed_2
Genes (1435): MYO1D TAGLN2 ATP6V1A ARPC2 PRDX5 MRPL18 SUCLG1 PRMT1 HNRNPH1 DDX41 LARP7 MCAT LRRC47 RPS23 GAR1 RPL34 NDUFS8 BUD23 AGO2 UTP15 FAR1 SMARCC2 PPP1CB EIF4G1 ELL IKZF3 RBM12B YY1 THOC1 RBM8A ASH2L MRPL24 MRPL38 MRPL58 TAOK1 RPL36A UQCRQ MRPS15 ALOX12B EED MRPL28 FBLL1 ZGPAT MRTO4 ACO2 RECQL SNX27 UTP23 ZC3H11A FKBP3 BCKDHA IQGAP2 CSTF1 ECHS1 HNRNPK HNRNPA2B1 RING1 AHCY HSPB1 CCT2 WDR11 OGDH NOP56 HNRNPLL CSNK2A1 RRS1 ATP6V1E1 EEF1G MACROH2A1 CLTC TAF5 RAC1 SF1 CCT8 MRPL23 WBP11 ITM2C RBM28 GANAB CBR4 FLNA SMARCC1 EEF1E1 MAP3K12 RPS16 DNAJC13 RPS14 ATP5F1C HSPE1 AIMP1 AP2A1 RAB14 CSDE1 USP39 RRP12 CFL1 SEPTIN7 A2ML1 MCM2 SCAF8 MTDH KIF23 TUBGCP3 RPS3A PA2G4 MYH9 PRRC2C CCT7 NOA1 PKM ZC3H4 FIBP DNAJC7 PELO MRPL48 KTN1 SRP9 MRPS2 MRPS17 PMPCB C1orf35 NOC4L DDX18 PARP1 MRPL27 ATP5F1D PDHA1 NUCLEOLIN RPS5 PDS5B PQBP1 TAF6 GNL3 B2M COIL EIF3L CMSS1 PSMC1 HNRNPL PARK7 PLRG1 ATP6V1C1 PPP1R10 ME2 LARP1 PFKM POP4 PCBP2 NKRF APRT WDR18 PPIL1 SUN2 RAB5C FBL POP1 SRSF1 SMU1 RPL7 TRIP4 CPSF1 HSD17B12 ASPH ATP1A1 CORO7-PAM16 OXCT1 GLS COXFA4 SQSTM1 RPL37A IDH3B CCDC86 RCC1 ELOC H3-7 PDF RPL24 SNRPC HSD17B10 FRG1 CHTOP XRN2 RAE1 RPL12 RBPJ TRMT112 SUB1 GNAS H2AC18 STEEP1 NCBP2 ACIN1 ZNF598 ATP5PD POLR2A SLC4A1AP HDLBP VARS1 EEF1A1 ESYT1 TOE1 MRPL1 PRDX3 SON SSR4 SRRT NONO TSR1 NDUFA8 PPIA MYL6 PRKAR2A TMEM43 EIF2S2 PMVK H1-5 SRPRB GPATCH4 TMLHE EIF2AK2 RPL13 YME1L1 SPTAN1 TRIM25 THOC7 CSE1L DDX39A SRSF10 SND1 PTCD3 DDX21 RPS13 LSG1 NDUFC2 SRP72 RNPS1 EIF4G2 GTPBP6 MRPL21 TSLIG3B EIF2S3 LANCL2 RBM17 HNRNPDL GATAD2B LBR DNAJA2 KHSRP SERPINB12 NUSAP1 ATP5F1B NCKAP1L KPNA2 CTPS1 NOP58 CISD2 MRPL41 STBD1 SUGP2 DDX50 EPB41 S100A14 DDX56 DHX35 RPL11 RBM34 RPS21 VCP MCM3 EIF5B G3BP1 SSBP1 MRPS16 GNL2 HSPD1 RPS11 RFC2 SMC1A RPL18A TMEM11 LDHB PPIL4 PRPF38A NDUFA5 SKIC8 MRPL34 HACD3 MSN CACTIN RPS2 RPLP1 EIF2B4 NSRP1 GRWD1 PRPF19 DNAJA3 STAU2 CDC5L SSB RBM10 CD48 ARGLU1 FXR2 GART HNRNPU MRPS18B CGGBP1 PRDX1 HNRNPA3 UTP25 TOP1 SMARCA4 TEX10 SLC25A20 EXOSC2 HCFC1 NDUFS3 ATP6V0D1 PRDX2 RAB1B TRAP1 DDX42 TUBA1A RPL4 G3BP2 NDUFA10 GNAI2 CSTF3 KARS1 BCKDK CPNE3 DNAJC11 NHERF2 CAPN1 HNRNPA1 SPTBN1 SRP54 MTHFD2 VRK1 HAL RP9 TAF15 ETFA CORO1A ILF2 LMAN1 H4C1 NOL10 HNRNPF MCCC2 POLR2L CTSD TEFM HLA-C SRPRA PHB2 YWHAG EIF3A ZC3H7B CAPRIN1 ALDOA CDK11B SMC4 CPSF3 KEAP1 VPS35 ZC3HAV1 S100A7 SNU13 HTATSF1 YES1 MCM7 CKAP5 SYNCRIP TGM1 ACTL6A MRPS9 S100A11 DCXR FIP1L1 LARP1B RPN2 NTPCR CCT4 SAFB2 ACACA NCAPG2 RFC5 TAF4 GPATCH8 SRSF11 ACLY PRKRA RRP1 HADH PRDX4 NSD2 PAICS RPL3 KRR1 GTF2H4 FLAD1 MRPL3 EIF3M RPS9 MRPS21 GNB1 PSMB3 RIOX2 ACAA2 SMCHD1 SEC61B AKAP8L DDX39B RCC2 BUB3 DNAJC1 MAGOH U2AF2 SAP30BP PDS5A EIF4A2 PSMD3 MRPS27 EIF3E PEX11B RPRD1B LYPLA1 DDX28 VAPB MRPL14 RAB21 PC NDUFS7 PGK1 FNBP4 MRPL9 RABL6 SRSF6 EIF6 EIF3I TFB1M MTHFD1L MBD2 FKBP11 HNRNPA0 SRSF9 ATRX FUS THYN1 ZC3H18 C1QBP LTF RPA1 RPS6 TRIR PYCR2 ACBD5 PKP2 MED12 MLLT1 RPL10 POLR1A APEX1 ZCCHC8 CFAP20 SHCBP1 ARID2 RPS20 RPS17 DHX8 ACOT9 SEC22B ARMCX3 MRPL49 ASCC2 FARSB VDAC3 POLR1G RPL13A UBA1 EIF4A1 KHDRBS1 BLMH RBM22 RPLP2 EXOSC4 CARMIL2 MYO5A ATAD3B HMGB3 CAAP1 CCT6A JCHAIN MED10 AP3S2 PLEC H1-0 RSL1D1 COPE ATP6AP1 MFAP1 DKC1 HSD17B11 MRPS14 CPEB4 NOM1 SRSF5 HADHB TIMM44 HNRNPAB ELAVL1 UPF1 RPS12 TRIM56 RO60 PICALM DHX38 S100A4 CPT1A SQOR CDC73 MSH2 UTP14A TRMT1L PSMC5 GCN1 ILF3 RPL36 VAPA MYL12A BST2 H3C1 DHX30 PDHB PSMD13 MSH6 IARS1 RFC4 LARP4B RMDN3 SART1 SNRPB JSRP1 VDAC2 SRSF2 CHCHD3 RPL31 XRCC6 NCOA5 MRPS10 SLC25A22 DIP2B ATP5MK PRPF38B ATP2A2 P4HB CPSF6 MRPL33 DCD MPHOSPH10 CACNA2D1 POLDIP3 AP3M1 SNRPA WDR82 SMARCA5 SNRPD1 STOML2 HSD17B4 SEC63 CCT5 SLC25A12 PSMD12 MTA2 ATP13A1 ELOB DHX37 YARS1 TRAM1 RPS4X SMARCD1 NKAP NSUN2 RARS1 YWHAQ PSMD14 AP2A2 RAN SNRPE EIF3K RPSA EPB41L2 PITRM1 DBT RPL30 DDX23 POLR1E VIM NDUFAF3 H2BC12L RPS27 SFPQ GAPDH VDAC1 ACTB SGPL1 MRPS26 YWHAZ CHD4 XRCC1 CDK5 SSRP1 SLC25A4 EIF3D TOX4 ERCC3 RPL8 TARS2 MYBBP1A CAT RPL19 ZCCHC3 DDX5 TRMT10C AP2B1 DNM2 PGAM5 RTF1 ARL6IP4 ATP5MG HSPA14 RPS24 RPL18 TXNDC5 NUP210 PNO1 PSME3 CGAS ATP6V0A1 RPL14 PES1 SUPT5H NDUFS2 U2AF1 MRPS12 SRPK2 GKAP1 UTP3 SAP18 ATXN2L FMNL1 H2AC21 TMPO PPP2R2A SIN3A DAP3 NSUN5 PSMC2 NUDT21 MAP4 DDX1 EPRS1 MRPL19 NOLC1 HSPA9 MTPAP RBBP6 SMARCB1 NIPSNAP2 GTF3C4 SUPT6H GNAI3 CASP14 CWC22 HP1BP3 SRSF3 DHX29 MLYCD MRPL53 NEMF ABI1 ATAD3A CHPF2 SRP14 EEF1D RPS19 CBX5 ALKBH5 H1-3 LUC7L2 KRT6B SERPINB3 SEPTIN9 CCDC137 TIMM21 DIDO1 MRPL37 RPL21 NCCRP1 CBX4 SREK1 PBXIP1 PPIF MGAT2 UFL1 MTHFD1 DSG1 SMC5 IQGAP1 SLC1A5 CYBC1 GNB2 LRRC59 DECR1 DYNLL1 GTPBP4 EIF3H DYNC1H1 SEC61A1 IMPDH2 TBL2 POLR2H MECP2 BANF1 RPS29 ZNF768 RAP1B RBBP7 EIF1AX NIPSNAP1 RAD50 EIF4B NDUFV2 PUF60 PHRF1 RPS7 YTHDF1 IARS2 CLPX MRPL17 TUBB4B NOL7 SNRPF FLOT1 PYCR1 SLC25A11 GCDH ATP6V1B2 TCF25 PPIL3 RFC3 DHX15 PFKP RPS25 LGALS1 CCNB1 KIF2C CLPB RBBP4 PDHX ANKHD1 RPL6 PHF5A SRRM1 SDHB API5 FAM120C MRPS6 RPL26 IFI16 DARS2 RPL5 NAT10 HNRNPUL2 SPATS2 RPS15 NVL ABHD12 AZGP1 CAMK2D SDAD1 GTF2I FABP5 RSRC2 UBAP2L CDK9 MRPL11 MCM4 TPI1 MYO1C MCCC1 TOP2B SAMM50 AP3D1 SPCS3 UQCRC2 MRPS28 GGH RPL35A TOR1AIP1 USP7 PDIA6 EWSR1 UCHL1 MRPS7 EEF2 UQCRC1 NACA LSM12 CDK1 MED18 PTRH1 LSM4 KPRP RBM27 IPO7 MRPS25 LMNB2 DNMT1 CMAS LAMTOR1 ERGIC1 MVP SYMPK HDAC1 CKAP2 KPNB1 MRPS23 RPL17 RPL9 SPATS2L MT-CO2 HNRNPM SEC62 WDR83 H1-10 LENG8 TRA2B MAGT1 FNDC3B VPS39 TMCO1 EIF3B TCP1 HNRNPH3 STT3A TFIP11 NUP155 CPNE1 LSM14A SBSN MGST3 LGALS7 VEZF1 MDH2 ARHGEF2 PPP1CA LDHA CMPK1 GTF2H2C TARS1 LTV1 NOP53 STT3B GPATCH1 YWHAE EFTUD2 HM13 EXD2 NIFK SMARCD2 CXXC1 ACAT1 IRF4 ADAR RRP1B ACAD9 DRG1 RTCB HIRIP3 H3C15 HNRNPC HNRNPH2 SUPT16H CD59 DEK PTGES3 IGF2BP1 SLC25A1 MYH10 ECH1 CDK12 RUVBL2 TFB2M RPS10 ACSL3 CDC42 SNRPA1 ABCD3 SF3B5 MRPL22 CCNT1 TM9SF3 ATP5MF-PTCD1 WTAP HMGB2 NOP16 MRPL44 AARS1 ELOA TSFM PNN S100A9 USP5 ENO1 USP14 TIMM50 SLC25A5 YBX1 CCT3 TECR DLAT STRBP PUM3 CANX BOLA2 SF3A3 RPL15 NSMCE4A KGD4 SRSF4 ETFB EHD4 XRCC5 DDX46 LMNB1 CCNK NOP9 STOM COPA POLR2B HMGB1 KIF2A WDR5 TCOF1 LUC7L ABCE1 IMP4 GOLGA2 THRAP3 IDH3A SF3B6 MRPL13 CNOT9 SMC6 SRRM2 RRP15 SLC25A6 IPO5 NDUFA7 TUBB CKAP4 MRPL50 DNAJC10 RBM15 C2CD5 RPUSD4 HSPA8 EXOC4 HYOU1 RPL35 DDOST NDUFAF4 DSG2 UBTF TMA16 RRBP1 FAM91A1 EXOSC3 FDPS SNRPG RACK1 LYAR UQCRFS1 GTF3C5 NDUFS5 SRP68 RNF213 ANXA5 LAS1L CPSF7 MRPS31 KDELR1 NDUFA13 YTHDF2 NPM3 AP2M1 POLR2E RPL27A TRIM28 NOP2 UQCR10 TUFM CPSF2 MCM5 HSP90AA1 RPL7A ABCF2 SRM GNA13 ERP44 CDKN2A EXOC2 ARG1 NCBP1 SFSWAP EIF3C MRPS30 SNRPD3 HDGFL2 EIF3F ZNF622 NDUFS1 GTF3C3 NDUFB6 HSPA5 RALY MYEF2 MRPS22 PCBP1 RPL29 NIP7 MRPL15 ALDH9A1 IGF2BP3 FAM133B SLU7 HSP90B1 FARSA NOP10 ARL1 MOV10 RBM39 AKAP17A ARPC4-TTLL3 NDUFV1 SNRPB2 GTF3C1 ARF1 SHMT2 RPL23 SNX18 TUT7 H2BC21 H1-2 ZNF593 ALDH18A1 JUP SART3 MRPL43 DLST STRAP PAK1IP1 MEPCE PPIB PDIA3 CYB5R3 MTREX DNAJA1 ZFR MGST1 SDHA PSMD11 PCK2 TAF2 CYFIP2 NUFIP2 CSNK2A2 UBAP2 MRPL4 TFAM IMMT TUBA1B AFG3L2 AIMP2 KIF4A BUD31 NMNAT1 MRPS11 RPLP0 TARDBP PPIH MRPS5 CABLES1 GBA1 PABPC1 HMGCL PRDX6 RPS28 DPYSL2 RPN1 PSMA7 PTBP1 ENY2 ACP1 U2SURP CSNK2B SF3B1 SNRPD2 FAU MAN1B1 COPG1 PSMD2 PRPF8 RPL7L1 EXOSC5 MRPS34 RSBN1L CCPG1 STAU1 SARS2 CCAR2 SARNP EBP TSPYL1 DSP PURB DLG3 DHX16 CDK13 EXOSC10 SAFB LRPPRC CNP ARF4 RTRAF CHERP EZH2 EMD H2AZ2 NAA15 RPL22 PWP1 RPL23A PPAN FAM120A CCDC47 INTS3 RPS26 AIFM1 PPP2R1A RCL1 DDX47 HADHA RFLNB DIMT1 ATP5PO RAVER1 ATIC SRPK1 BCAS2 SNRNP200 FTSJ3 TGM3 EDC4 PURA EIF5A RPS27A YWHAB HSPA1A RAP2C EIF3G RPL10A EBNA1BP2 AGK COPB2 IFRD1 MED31 APOBEC3C SLC3A2 ZNF207 MRPS35 TUBG1 CAPZB DDX3X PRPF4 MFGE8 MRPL39 ERH MRPS18A TPR PPA2 PIP WWP2 ACTA1 CSTA BRIX1 CBX3 KNOP1 RBM25 SEPTIN6 CPT2 VANGL1 LYN PRKDC RPS8 TUBA4A NDUFA11 GNL3L DHX57 DEFA3 RPS18 NDUFB10 MCM6 ITCH NME1-NME2 FNDC3A SNRNP40 PRPF40A SF3B4 SURF4 SLIRP PRPF3 HSPA4 FASN HSP90AB1 COPB1 CCAR1 DHX36 THOC2 SF3B2 SDF2L1 ZC3H14 DLD GTF3C2 FMR1 RPL36AL PSMC4 MED14 ODR4 NHP2 CNOT1 NAP1L1 HNRNPR DSC1 SPCS2 ERAL1 DPM1 ASCC3 LMNA LANCL1 LIG3 AP3B1 SMC3 CAD PHB1 IDH2 TOP2A LONP1 RPL32 NOS1AP GSDMA ARCN1 CDC42BPA MYCBP2 ANXA7 SF3A1 ITGB7 GTPBP1 GGCT NGDN NPM1 MED4 CHLSN MATR3 FUBP3 ASF1A PHGDH MRPL30 BCLAF1 SLTM EIF2S1 AP2S1 TXN TSLIG3A POLRMT PRPF6 RBM42 PIP4K2A MACF1 RAB6B RBMX PMPCA DHX9 AHNAK AGTPBP1 NNT FEN1 SEC24C RPS15A OSBPL8 PCCA GLG1 CRNKL1 NFKB2 RUVBL1 PAF1 CLIC2 HNRNPUL1 MRPS33 CLIC1 DNAJB11 LUC7L3 ATP6V0C SAP130 PPIG SMARCE1 RBBP5 NSMCE1 FXR1 RBM14 PRRC2A BOP1 PSMD6 RPS3 USP10 HBS1L ARHGAP10 NES ABCF1 RFC1 IDH3G GATD3 LAP3 SNW1 IK SF3A2 PDCD6 PPHLN1 SNRNP27 PNPT1 DDX17 CTCF DDX6 RPL38 AATF EEFSEC MTIF2 MED17 RBM26 TOMM70 IMP3 POLR1C RPL27 ESYT2 SSR1 KIF11 CDKN2AIP ZC3H15 SLC25A3 BCKDHB MED1 LARS1 COASY EIF4A3 WDR33 EIF3J FLOT2 PIP4K2C THOC6 DDX55 ATP5F1A DDB1 SNRNP70 SLC25A10 SERBP1 ANXA6 PHF6 CACYBP CS ACADVL EIF4E RACGAP1 ESF1 DNAJC21 SF3B3 LARP4 WDR26 HLA-A C1orf21 ANXA2 MORC2 SDF2 ATP5PB HNRNPD LACTB LLPH RPL28 PRP4K SRBD1 MOGS CALR SMC2 PPP2CA PCCB C11orf98 DDX24 SEC23B PDIA5 SET RSRC1 CYC1 TMEM94 S100A8 ZRANB2 SRSF7 NUP153 PABPC4 CCNL1 DARS1 MRPL46 WDR1 EDF1 DDX27 ALYREF PAXBP1 MED27 PRPF31 CPSF4 KIFC1 RPL26L1 PELP1 SEC16A SKIC3
